Paper: PMC4650817 (part 1 of 4)
Gene lists read by software from the paper's tables and supplementary files (Rummagene). Names were converted to human gene symbols, whatever the organism studied; row order is not kept.

Column: srep10204-s2.xls-IndividualClassifier_BRCA-Unnamed_1
Caption: Supplementary Information
Genes (26): ERCC6L2, NBPF9, KRAS, CDH1, USP32, NBPF10, SELPLG, TCAF2, ZFP28, ZNF598, FGFR2, DDX11, ERBB2, CDC27, AKT1, TP53, PIK3CA, EPPK1, FOXA1, SLC4A11, AKAP17A, VASN, MUC20, SF3B1, DNAH14, HS6ST1

Column: srep10204-s2.xls-IndividualClassifier_BRCA-Unnamed_2
Caption: Supplementary Information
Genes (512): TBX3, FBXO44, STXBP2, COASY, ELOVL3, RPL5, SEMG2, SOCS6, FRG1, C19orf33, B2M, CCND3, KHK, FXR1, ILF2, SNX5, GYG1, CLEC10A, FAM47B, C4orf36, CD5L, MAGI1, DNAJB5, SRPX2, KRTAP3-2, USP13, BRMS1, CELA1, SUPT5H, STAU1, CLTRN, OFD1, LETM1, NPY1R, AMELX, MEN1, RBM47, FAM135B, KLC4, CIRBP, ZNF384, TRIP10, TMBIM4, TP53, RPL35, GLT8D1, HPSE, MYOZ1, SLC10A3, ZNF69, ARID3B, VGLL4, COL23A1, ATP23, BRCA2, SECTM1, RETNLB, SELPLG, RBMX, ZNF296, LIPN, RPL18, HAS3, KRT17, TNFSF4, IGSF3, TAF1, KRAS, CCDC66, DCST1, ACTG1, SFTPC, TSLIG3A, ANKRD12, DLG1, TFPI2, BAHCC1, SHD, NCOA3, CHRNB2, RNF182, HOXA1, NCOR2, EPDR1, KRTAP10-7, SCCPDH, TRIM13, INSIG2, SPRED2, CCDC159, HDDC2, DOK5, IL12A, RAP2A, STK38L, USP36, QPCT, ITPKB, CNGA2, RUNX1, H1-2, H2AC15, C21orf58, ARID1A, ANK3, UBE2D2, MYB, AKT1, ZFP36L1, GIGYF2, GTSE1, KCNN2, SHISAL1, N4BP2, MEOX2, ATXN7L1, RFPL1, NDUFA3, GYPB, AQP7, RGS4, PHLDA1, EIF3I, PRPF38B, TLE6, HLA-B, CDH1, RPS21, RAB36, LENEP, XPNPEP3, ZNF41, BAHD1, SELP, RWDD3, SNAI2, RAN, SEMG1, RAD9A, UBE2A, DPEP1, HRCT1, PDE6G, JUN, SMCO1, PDE2A, SPRED3, GNE, TBCD, NUDT11, SRXN1, AVPI1, VPS54, COL22A1, PKNOX2, SPINT3, CTSA, POLR1D, CD300A, RB1, OTOP2, TMEM89, TSEN15, COMMD2, FNBP4, H3C2, CASP8, DSPP, GPR101, SUMO1, SF3B1, FIP1L1, VAV1, NMS, PGRMC1, ZNF687, KRTAP4-7, SLC25A5, NOL12, GPR143, MRPL20, MEF2A, PRAME, CTTNBP2NL, NCOR1, JTB, RHO, BAZ2B, GPS2, FANK1, TMEM184A, NEB, CPAMD8, NLRP2, ZKSCAN1, NBPF1, BMPR1B, CDKN1B, HCFC2, ZNF438, ETS2, LGALS14, PTH2, DCHS1, CEP68, TNS1, ALKBH5, FOXP3, KRTAP19-6, XKR5, PYHIN1, C9orf43, WSCD2, ATP6V0E1, CUL7, ANKLE2, ELOVL5, P3H2, PIP4K2C, E2F4, HAUS5, RPGR, BLTP1, FRMPD4, TMED10, CBLN1, ZNF675, FOXA1, PCNX2, SMTNL1, LCE2B, NEK5, OBI1, PCSK5, CRYGC, H2BC3, IQCF6, KCNQ5, KRTAP17-1, PMS1, SRP14, CHURC1, WDR74, H3-4, RP2, RPS5, PPP1R14A, RBM5, NR1H2, MRFAP1, NF1, TMEM170A, EFHD2, BSX, THAP11, HLA-DRB1, POLR2J3, PIK3R1, GGCT, LYPD5, LGALS13, KDM6A, RPS27L, TERF2IP, LELP1, AQP12B, ANKRD2, ODF1, MST1, SERTAD3, SULT1C3, CYRIB, IAPP, VPS4B, FSD2, CHKB, GNB3, SNAP23, PTEN, HSDL2, TPRX1, DNALI1, ANO5, UBE2J1, GGT1, TBL1X, TBC1D21, SLC38A10, ANXA13, ECHDC2, HMGN5, IKBKB, MYBPHL, MAD2L2, OCRL, FAM168A, OR5P2, EFEMP1, AMPD1, CCDC146, RALY, CD74, TSSK3, CRAT, C12orf57, GINS2, ZCCHC12, IFI27, CT47B1, LSM5, DNAJC9, POP5, LCE1D, CPEB1, PPP1R3B, STN1, ATN1, CAPSL, PPIB, APOL1, SAAL1, UBE2V1, SNN, TLR4, GRPEL2, EIF4A2, FARP2, GRHL2, HNF1A, CNTNAP4, HLA-G, TFAP2A, H2BW1, IL1RAP, GLYR1, PCP2, MORN1, PLEKHB2, GOSR1, PRR27, ATAD2B, WNK3, SLC37A1, H2AC17, RHEBL1, CCNQ, HPS3, GPRASP2, TMEM167A, PNMA8A, INSL5, SLC35E3, MTERF3, LPGAT1, ELL, MOGAT3, AP4M1, DHRS9, GRK1, BID, TINAG, TPST1, TMEM38A, OR5I1, AOAH, CASP2, FUNDC1, HOXA5, AFF2, TRA2B, DEFB129, CXorf65, SAXO5, GATA3, VEZF1, UBC, DHX57, ZNF76, H3C3, KLRC1, PCDH19, SST, CIMIP2A, CEP55, SRGAP1, DUSP16, TM4SF1, HUWE1, KHDRBS1, INHBC, RIMS2, GAGE10, GNRH2, PNPO, CDC42EP1, GPR162, SOX14, LCN10, ABCA10, POLR2F, CRTAP, ZNF425, ARL6IP6, CILP, MAPRE3, RPL29, FAM47C, KLHDC8B, NEIL1, KRTAP2-1, LCA5L, ZFHX4, LYSMD3, POLE3, SIGLEC15, CCAR1, ADCY9, ANKRD28, RHOA, NBL1, GSTA4, C6orf62, SNX10, MRPL43, PNCK, E2F1, FCER1A, RBM12, DLGAP4, LMO4, DHRS2, HTR5A, GRIA3, MLC1, RPS6KB2, PRRX1, KCNK4, NUDT10, NBEAL2, MIF4GD, ZCWPW1, USP9X, OR6A2, VPS33A, POTEE, TBL1XR1, NPAS4, MAP3K4, NDUFAF1, LGALS9B, ANKK1, MTM1, TSGA13, DALRD3, TRMT112, BCL2L11, DMKN, MED23, RAD54B, KCTD21, TSC22D1, ATP7A, TLCD3A, CTH, CD2, OR4D10, MAP2K4, SCGB1C1, LCMT1, GHRL, KRTAP9-9, CIAO2B, CASP6, CCDC34, FAM174B, ZNF587, CCL4L2, TRIM11, KNG1, CSH2, SERPINE3, H2AC13, MAP3K1, NEK3, NUAK1, ERBB3, LIF, CBX3, GAL, SSX3, TSPAN33, DUS3L, SLC22A14, KCNK9, PABPC3, BTF3L4, TPI1, AP2M1, PIK3CA, CLEC4E, MAN1B1, DCAF4L2, AKR1B1, CLEC6A, NPTN, NUMBL, GIPC3, PPIH, OSCP1, LUC7L2, ASXL2, UQCR10

Column: srep10204-s2.xls-IndividualClassifier_BRCA-Unnamed_3
Caption: Supplementary Information
Genes (1210): TJP3, SPAST, PRPF3, EPB41, TP53, RPS6KA6, BTBD7, MFAP1, DOCK5, ANXA6, MAT2B, SPIN1, DVL3, ARHGAP12, GPR179, TFAP2E, NCOA5, NCKAP1, TECPR1, SACK1H, REPS2, MYBPC2, IFT20, DLGAP4, HIVEP1, NCAPD3, CAMSAP3, MYH2, RANBP2, RPSA, DDX17, AHR, ACP6, FRK, MED13L, SLX4, SLC25A16, CLASP2, TBCC, FHAD1, GIGYF2, CTDP1, ACTG1, SNX3, H1-5, SZRD1, GOLGA2, TAOK2, RBBP8, WWC3, CDYL, MUC5B, KDM3B, UBR5, ITPR2, OPRL1, SLFN14, ANK2, SLF1, TES, PRG4, DNAJC13, KRT6A, NECTIN2, TOM1, TCF20, PTPN12, GRK1, ABL1, LBR, IBTK, DOK2, PLEKHG6, ROBO1, TRPM8, CNOT3, CHD1L, CD2AP, LIMK2, ATIC, EEF1A1, CUL4B, DUSP19, TUBB3, RGS22, GATA3, MAGEA1, RAB3GAP2, GIGYF1, FMN2, BSN, KRT1, RGPD4, FAM169A, PTBP1, FNBP1, PCDHGA1, ASCC3, ARHGEF2, ACOX1, PRPF40A, PSMD1, HDAC6, NOP2, HNRNPU, F11R, ENSA, CSNK1G3, LIMS1, NUP205, BLK, RPS6KA3, CARMIL1, MAP3K1, SLTM, WDR47, PLCL1, RPUSD2, MYH1, FBXW12, TOR1AIP1, BLZF1, TNS1, SLC9A1, HSPA9, NFIC, DHX30, LIMA1, YTHDC2, TG, TXN, EPRS1, PCM1, ATF2, DDX42, CHD2, UBA1, LAPTM5, PDLIM4, BCR, DZIP3, TNFRSF21, FOXK2, RPS2, BABAM1, NET1, MAP2, GLCCI1, NFRKB, DDX54, SYNRG, USP10, CFAP53, ARFGAP2, DLG1, PHKA1, CANX, EHMT1, KAT6A, UBTF, RAB35, WWC2, ERCC6, RGS5, FCRL3, SIT1, TMC5, SYNPO, NCKAP1L, KIFC1, AZI2, CDCA2, DNAH10, ANK1, GABRB1, TXK, RAB11A, BCCIP, REPS1, NUAK1, FANCB, PPFIBP1, WDR46, ESF1, ESPL1, PRKAA2, BAHD1, ARID1A, ITPR1, ESAM, DLG4, ABCC2, HP1BP3, PPA2, SULT1B1, MTMR3, MYOM1, SEC31A, GATA2, SHC1, PDCD11, YWHAB, MED22, AIMP1, MDH2, FER, RPL36, BABAM2, CDKN2AIP, PLA2G4F, CHAMP1, ZNF3, ZDHHC20, ROCK2, KIF4A, EFCAB7, USP44, SHANK1, NIPBL, RBM12, IREB2, RRM2, TICRR, BAG3, SOS2, GTF3C1, TRPM7, ATF7IP2, HMGN5, ETV6, TNPO2, CROCC, RRP12, GAPVD1, OR4C12, POLQ, RPS6KA2, CPS1, VCP, SMTN, HIRIP3, STAG1, CYP2A13, TNS3, SLC20A2, FOXM1, ZHX3, CKAP2L, LSR, MYL11, CLTC, EIF4B, CYTIP, KIF11, PHF14, BCLAF1, IQGAP3, KIF1B, NTHL1, PITPNM1, BRWD1, NUFIP2, CAPN3, MRPL24, ZNF592, ANLN, ACVR1B, MYBPC3, RIN2, ATG7, BRPF3, AFDN, GP1BA, UPF1, UBR4, HNRNPA1, UBE2Q1, FAS, HGS, STARD3NL, SUGP1, FSHR, NUP153, DENND5B, P2RX7, CTNND1, FMR1, PIEZO1, PTPN11, GLI3, MARK1, NKRF, DYRK2, EIF3A, ELOA, SLC25A4, LETM1, RCSD1, DAP, SYNE1, CCAR1, ARFGAP1, SNX2, MCTP2, NOLC1, PKP4, EIF5B, DHCR24, NAT10, PGK1, DNPEP, MAG, FARP1, XPC, MDC1, ADD3, MYO5A, MYO1B, RNPC3, TLE4, RBM39, TJP1, RPS14, SORBS2, PGR, MAP3K20, PUM2, AKAP4, ZNF668, HINT3, KSR1, PDHA2, PDE5A, ZNF678, TMCC2, LPIN1, PRDM14, AQP4, EIF2S1, ABL2, ITGB1, ARID1B, PDS5B, RAB1B, PHACTR1, FHL2, ARHGAP32, NFKB1, MLIP, ARHGEF7, DDX11, PRPF38B, DAPK1, CACNB2, KDM4C, TOPBP1, INTS8, TJP2, PIK3CB, EFR3B, MARVELD2, MAP3K4, MARCKSL1, PAK1, SRCAP, CDCA3, PSMD9, ZNF682, BRDT, H3C12, ZDBF2, TSC1, SGIP1, IDH1, RANBP9, OPHN1, PRMT1, TNFAIP3, EPHB1, PLD2, RBM26, MX1, ULK1, TBC1D2, PKN3, CAMK2D, EDC3, SNX29, LCT, SVBP, HIF1A, ELOC, AGAP2, AKNAD1, UBC, MORC1, CCDC82, ZEB2, NDUFB9, ZFYVE19, TRMT10C, DOCK7, BCOR, TEC, POTEF, PCYT1B, CAPRIN1, NCOR1, ING1, EPHA6, CATSPERT, GPATCH8, NSL1, WIPF2, SCYL1, RBM20, CASP6, TMTC4, STK38L, RAB3C, IGF2BP3, ARHGEF6, MCOLN1, RPS6KA5, PI4KA, ELK3, DLC1, PDS5A, LARP4B, OR1J1, COL6A2, RBL1, GCC1, PARP2, VDAC2, BRD9, GNAI2, XIRP2, RPP38, STK11IP, CAMSAP2, PPP6R3, TIMM44, DNMT3B, PAK3, CIC, SP1, MAP2K4, LAMB1, EPPK1, ARHGAP29, PIKFYVE, TTN, SNAP23, AARS2, MNAT1, MCM7, ANKRD52, FUS, ACIN1, BMX, TBC1D4, NGFR, NDUFA6, ARID2, CTNNAL1, PLCG1, INCENP, PANK4, ELL, CAP1, ACTG2, MAPT, ZDHHC5, MINK1, CPAP, DOK4, MCM4, SP3, PRRT2, YES1, MICAL3, GIMAP2, TANC2, RELN, SDHA, SLC9A6, ALKBH5, TGM2, GTPBP10, TUBA3C, TC2N, VPS13B, MEF2C, WDR43, ARHGAP6, ASXL3, ERCC3, AP3B1, CENPF, USP42, GRM3, RREB1, ESYT1, DTL, GRIPAP1, KCNN2, FOXO4, RGS16, PLCB4, TRIM28, SETX, DSG3, ZNF318, PRKG1, ARF1, TRIM23, MLLT10, ACTBL2, DUSP9, KIF21A, HNRNPF, CEP350, PPIB, EEF1D, SPP1, MAST2, NCAPH, RPTOR, DHX9, ARRB1, SHC3, ECM2, NKX3-1, SCYL2, MXD1, CLTCL1, MCC, AMPH, ACTN2, ASPM, TECR, CREBBP, CD84, ESR1, PLEKHA6, BOLA1, SVIL, ARHGAP23, SOX11, CHRNA3, ACO2, STAT5B, DMRTA2, ZNF644, EP300, F5, CCDC27, CDC25A, FZD6, CDK11B, ZNF736, TNIK, AHCTF1, DAXX, DTX2, TNRC18, MSL3, NGF, ZNF577, XRCC6, CDK5, IQSEC2, ZNF680, CDC25B, TUBA1C, ZC3HC1, CDK16, NFIB, KDM4B, EVI5, ITPR3, LCP2, ADD1, SNW1, TRIT1, RICTOR, APOB, PELO, PLCH1, BRMS1, PEX10, SIK2, HRH1, YY1AP1, TUBA3D, GPSM3, RANGAP1, GFPT1, FEZ1, ZNF420, TMC8, HUNK, COBLL1, REL, KIF2C, KRT7, ZNF462, NKTR, NMT2, CEP170, HERC1, LIPE, COL12A1, ENO1, ANTXR1, SART3, TFCP2, STAU1, RERE, IGSF1, TTK, VPS13C, GRB2, ERBIN, NR4A2, CD180, OFD1, CNOT12, GLYATL2, MPP7, PYGL, RECQL5, JCAD, RILPL1, ADRM1, NOSIP, PLCD1, MED26, MYH4, NEK9, RYR1, MSI1, STXBP2, FANCI, ERBB4, STRAP, RPRD2, TENT2, UTP20, HCN4, FOXN3, TAF13, CSTF3, HECTD1, EPB41L1, ZNF281, RTN4, KIAA1210, FLT3, HSPH1, ACYP1, OTUD3, ADA, PTPRB, MYL12A, PRKACA, TP73, PNO1, JAK2, TPR, TTC9C, NOP14, TCF4, LILRB2, RAG2, MEF2D, PAX5, MYCBP2, LRRFIP1, FLNA, MERTK, KRT18, TGM4, CYFIP2, RPAP2, BRF1, KLF4, KNL1, ZFR, ALK, SRRM1, NAV1, PLK1, MYPN, ARPC1B, FOXJ3, IGSF10, TGS1, SLF2, DAP3, NEB, PAX3, HSPA14, PCBP2, PHF6, PHC2, EIF3G, DCTN2, TFPT, GABRB2, NDFIP1, NUMA1, ERC2, DIAPH2, HELZ, SMAD2, TGM1, FRMD4A, CHD4, DENND1B, AFF4, HMGB1, RANBP17, ITGA5, IMMT, KIF23, NAB2, TSC2, DDX46, CCDC120, BEST1, ZNF43, PTPRT, UPF3A, BRCA1, EIF3K, MYBBP1A, NHSL1, FGFR2, CASC3, DDX50, KCNJ1, NEFM, PHF8, CSNK1A1L, ZMIZ1, CAMKV, XKR4, MADD, CBX8, MECP2, AURKA, FGA, CRTC2, TUBA1B, WIZ, PSMA1, ATXN2L, PPP1R12A, CC2D1A, RET, SPTBN1, PEBP1, PARD3, PHLDB2, TRIM56, WT1, DSG1, DNAH5, NCOA3, SPEG, NFKBIA, TSC22D1, ETAA1, DCP1A, IMPDH2, NIBAN2, INPP5A, DDR2, TUBA1A, NRP1, AMPD2, CAMKK2, ATAD2B, FRMD6, ANKLE2, EGR1, SMCR8, SYNE2, DENND4C, ZNF609, MEF2A, ZWILCH, PHC3, IQGAP2, NHSL3, KIF24, MAP1A, FIP1L1, ITGB4, RIMS1, TRIP12, CBR1, ASS1, MCM3, AHNAK, MTUS2, DIAPH3, KRT71, TSSC4, MTDH, MYO3A, ITSN2, ADNP, SMARCA4, DDX6, MRTO4, MYO18B, HDAC3, CDC25C, VIRMA, DNAH8, CFAP44, FOXK1, MAP4K1, ATXN1L, TRPM6, NEK6, RALY, PLEKHM3, SLK, USP47, ZC3H4, SF3B4, USP32, TTYH2, CDK13, CENPT, EEPD1, RBBP6, MAX, PRP4K, EIF5, EPC1, SUPT5H, ARAF, ALDH1A3, PREP, TOX4, FXR1, L1TD1, ACLY, CNKSR2, CTCF, DDX55, EXPH5, BCL10, SPATA6, LAMA2, KCNB1, MRFAP1L1, GRIN2B, GPI, TH, APOBEC3G, PLXNA3, SACK1A, CAD, KCNK18, SIPA1L2, OR14I1, TRMT6, NEMF, FLNB, CTNND2, EEF2, PRPF19, ACO1, ATP9B, AIP, SFPQ, AXIN1, SPTBN2, ZBED4, H3C1, SIGLEC5, HSP90AA1, AMBRA1, FANCF, PASK, APC, UBE4A, NVL, TMEM200A, AHSA1, SACK1D, RPGRIP1, CAMSAP1, SYNPO2L, DYNC1H1, RNF213, NUP133, USP34, ITPKB, KIDINS220, DDX3X, ARID4B, MTSS1, UBE2J1, HDGFL3, NBR1, KLHDC9, KIF1A, WASHC2C, PDCD4, TLR4, ECT2, ARG1, NLRP11, TPH2, PDE4D, ZNF648, CENPK, ZNF479, SLC3A2, PHF3, NUP214, ST6GALNAC4, SUPT6H, ZNHIT6, PCSK9, PKHD1L1, SMARCAD1, LRP1B, ILF3, CTPS1, KIAA1191, SRRM2, UTP14A, EVPL, TANK, FAM133B, RPA2, ZNF184, ZNF429, PIP5K1C, TOMM34, MTRR, POLR2F, ZSCAN10, CD274, LYN, DYNC1I1, PALMD, APOBEC1, TFG, NES, GATA1, PRKCD, SPEN, TIAM1, PXDN, NEDD9, SASH1, ACOX3, QSER1, TAF9, SHCBP1, ITGB3BP, STIM1, ZFP36L2, TMEM94, NHS, SYT4, ECD, ECE1, DLEC1, SACK1F, LPIN2, POM121C, EPS8L1, RPLP0, CHEK2, GOLGB1, TPM1, FMNL2, MTHFD1L, ZNF217, RPAP3, CDH23, NMT1, GCH1, UBE2Z, ATP1A3, SPAG5, IFT88, PGLS, H2AC11, SMARCAL1, SSRP1, GLUD2, ELP1, EIF3D, TIMP3, LIMS2, YLPM1, MAPK6, RPS6KB1, SLITRK2, TRAP1, TRMT1, FUBP1, KIF22, NOL8, YWHAG, GSTP1, ATM, SEPTIN10, PDE11A, SNTB1, PLCG2, NCK1, BCAR3, CTTN, HERC2, DNAH7, ASH2L, ZC3H11A, FNIP1, PSMC6, CSNK2A2, FBXO43, TRIM55, TYK2, LIG3, ODF2, ZBTB49, XIAP, OTUD4, PES1, RNF220, BAZ2A, BTK, BCL9L, LRRK2, H1-6, DLGAP5, USP8, ERBB3, CHD8, KCNH2, CKB, ACACA, KLC4, NPHS1, SCAPER, GAB3, HRNR, CASR, KTN1, ERC1, TRPS1, ANAPC10, SMAD3, DES, SF3B2, WAC, INTS6, CLIC5, STK25, RRAGD, TXLNB, CDV3, MIA3, VANGL1, TAX1BP1, COL4A2, RAB18, PPP1R13L, OR1A2, SMG1, AAK1, PLS3, ANK3, ASAP1, ASH1L, RCOR2, ASTN2, TFRC, PBX1, PREX1, FASN, GJB3, NFKB2, ERGIC1, KIAA1328, L3MBTL2, ESRRG, SYDE1, RABL2B, ZMYND8, UBN1, ATG16L1, THRAP3, ZNF248, SPTA1, SPARCL1, UIMC1, CCT3, DNM1L, BACH2, IL4R, CCDC87, DMD, RPAP1, FRA10AC1, SIGLEC7, INTS1, ARAP1, KDM4A, RIF1, HDAC5, SAFB, AKR1C2, PRKCZ, COX6C, MATN4, GOLGA3, DHX57, EIF2S2, PLEC, XRRA1, USP36, EEIG2, NSD3, DYNC1LI2, DNAJB7, NDUFV3, MAST3, PCNT, ARHGEF18, RAD51C, GEMIN5, CD276, CAPN2, H1-3, DTNB, WDR44, KRT9, NPR3, OR2T35, IL5RA, LILRB1, CIRBP, SCAF8, HUWE1, PDE1C, SNF8, DUOX1, THOC5, ERCC6L, GTSE1, NCAPH2, DDX18, GABRA6, HSPG2, KCNQ1, NUDCD2, TUBA4A, LARP7, RAPH1, SARS2, SOD1, TTC9, SAT1, TPD52L2, PACS1, RAB1A, PPL, ABCA4, PDP1, PRCC, COASY, AKAP11, CACNA1C, H3C3, RS1, FBXO4, PKP1, DAPK2, IRAK3, RARS1, HBB, SETDB1, KLF3, PIK3R1, GCN1, SCG2, ZFHX4, ATG2B, PPP1R12B, GPRC5A, LIME1, ALDOC, NUDT21, STAT3, EFNB2, ICE1, IRS1

Column: srep10204-s2.xls-IndividualClassifier_BRCA-Unnamed_4
Caption: Supplementary Information
Genes (302): GATA3, SHISAL1, PHLDA1, ZFPM2, PIK3CA, OR2T3, RECQL5, ATG4D, OR10Z1, PTH2, OR2L2, UNC5D, DGKB, SELL, PTPRD, OR52K2, TIMM8A, NEXMIF, ERBB2, PLD5, DOCK11, LYSMD3, SF3B1, NLRP2, BCAT1, CCL13, DHRS2, HPSE, ADPRH, MUC2, ARL6IP6, TP53, ODF1, DLGAP2, ATN1, TMEM167A, FOXA1, PAGE1, CPS1, AQP7, TLR7, RHO, MUC4, OR4C15, SLC66A1, ANK1, MGAT5, SCN2A, ATCAY, FAM47C, ATP23, CPXM1, LSM5, MAGI1, CD1B, FCER1A, SETX, AOAH, VCX3B, ATG4A, C6orf62, OR5AK2, OR5P2, EIF3I, FGF3, NR1H2, SLC35B2, HNF1A, OR13G1, MORN1, ARID3B, NKAIN2, ELOVL3, H1-6, VSIG1, OR4C16, MEOX2, RPL5, LEPR, ENTR1, WNT7A, HRCT1, HTR5A, AKT1, CHD3, PCDH9, OR13C4, FLG, RNF182, ENPP1, GBP4, GRIN2B, GPRIN2, DMKN, KCNJ12, RPTN, KRT1, C19orf33, OR6K2, GNL3L, PRRX1, OR6A2, EDDM3A, BCO1, BRCA1, KRTAP17-1, ZNF384, ZCCHC12, RGS7, PABPC3, HDX, CIMIP2A, KCNA1, RPS5, TSC22D1, KRTAP4-5, TREM1, ZNF587, OR2T34, LGALS14, TSGA13, SHROOM4, VEZF1, MAGEA12, MAP3K4, SLC38A10, SULT1C3, EPDR1, SCN7A, TPRX1, C6orf118, FERD3L, CCDC66, PLCZ1, CRYGC, PRAME, TNFSF4, OR51E2, HOXA1, FCAR, B2M, KCNT2, WFDC5, PLEKHF2, OR2G3, CBFB, KRAS, CDH1, DALRD3, TBC1D21, MLC1, HLA-DRB1, ALG10, CDC42BPA, MAPRE3, FHL1, CST2, ADAM29, SCGB1C1, SERPINA1, SLAMF7, OR10Q1, CDH9, MANEA, H2AC1, SAGE1, ENPP4, ABCA1, CDYL, ATP10B, HLF, MEF2A, STXBP2, POLQ, DCP1B, CD5L, NUDT11, OR8H2, SLC35A2, PCDH19, TNFRSF11B, RETNLB, CFH, POLR1D, GIGYF2, RAB9B, MYT1L, FAM47B, IFNG, IFNA2, KCNN2, H2BW1, OR5D13, CYP7B1, RBM23, ZNF540, AVPR1B, MAGEC2, PIP4K2C, OR11L1, OR5T1, GTSE1, ZNF69, CASP8, C9orf43, SAAL1, BTN3A3, CLEC10A, MYH10, NKAIN4, MTM1, SPTA1, BCL6B, NPAS4, PRUNE1, PSIP1, TINAG, FAM135B, NOAZFP, FAM171A1, MED15, OR51A7, TAS2R10, SLC12A5, RPGR, DEFB113, SPRY3, RB1, HRNR, OR10K1, PLA2G4A, CDH8, KRTAP5-5, ZP4, GNRH2, AP1M2, UBE2D2, STK31, ARID1A, SYT11, ATP1A4, MAP3K1, PMS1, SRPRA, SNN, PCDHB7, OR2T2, OR12D3, LELP1, TLR4, TYR, H2BC21, NF1, GRIK2, BCL2L11, USP36, PTCHD3, CD1E, ATP13A4, CELA1, FAM171B, MAP1A, TBL1XR1, PIK3R1, PRR27, CCT6B, CD300A, NEUROD6, MKRN3, RAB40A, LHFPL4, OPN4, METTL5, DNAJC9, RUNX1, CA11, CYP4F11, ZNF626, NCOA3, LCE2B, GPSM2, NMS, CHI3L1, CDKN1B, BACH2, USH2A, KRTAP10-7, TBX3, PTPN22, PIWIL1, AVPI1, NEK5, DCAF4L2, TYW3, PRKAR1A, EP300, DOK5, PTEN, CTU2, CCDC185, SHD, RALY

Column: srep10204-s2.xls-IndividualClassifier_BRCA-Unnamed_5
Caption: Supplementary Information
Genes (123): CCNA2, PIK3CA, CASP3, PPM1D, PARP1, MAPK14, SMARCA4, IRAK1, PRKDC, KRAS, TOPBP1, CDKN1A, RAD51C, MLH1, CCND1, BUB1B, BCL2, CDC42, HDAC2, CDKN1B, ABL1, AURKA, SUMO1, AATF, RAD50, IRS1, MDC1, ERBB2, PTEN, APC, TP53BP1, RAC1, MSH2, BRAF, CDK1, KAT5, UBE2I, RFC4, NPM1, RAD54L, FANCD2, MDM2, MAPK3, BRIP1, JUN, BARD1, CASP8, NFKBIA, MTOR, LIG4, LCK, BLM, PTK2, INSR, CREB1, SP1, RAF1, SMAD4, IGF1R, SRC, HDAC1, ILK, CHEK1, CDK2, XRCC3, BUB1, TP53, ESR2, VEGFA, PLK1, RAD52, XRCC5, CDK4, DAXX, SMAD2, FLNA, EGFR, MAPK1, CTNNB1, CREBBP, BRCA2, CDKN2A, MSH6, BRCA1, AKT1, FEN1, EP300, TNF, XRCC2, IKBKB, ESR1, RB1, ERCC2, HIF1A, STK11, HMMR, MAP2K1, ATM, MRE11, CDH1, SMARCA2, TOP2A, TAF9, RELA, CHEK2, TOP1, CYP19A1, PALB2, HTT, GSK3B, WRN, SMAD3, CXCR4, AR, PHB1, DMC1, RHOA, RAD51, SLC67A1, PCNA, RB1CC1, E2F1, TSG101

Column: srep10204-s2.xls-IndividualClassifier_BRCA-Unnamed_6
Caption: Supplementary Information
Genes (92): NUCLEOLIN, ESR1, PDPK1, CALM1, CD19, PPM1D, BCL2, RAF1, NFKBIA, PRKCZ, PIK3CB, SMAD3, SRC, BRCA1, LCK, ITGB4, BCL2L1, JAK1, NR4A1, DAXX, GSK3B, CHUK, SOS1, GAB1, HIF1A, GRB2, NR3C1, E2F1, NGFR, NFKB1, PIK3CA, VLDLR, ITGB3, MS4A2, APPL1, RHOA, GAB2, HDAC2, SHC1, KRAS, UBE3A, SP1, IL2RG, PTK2, MAPK8, SIN3A, EP300, TRAF6, SMAD2, RB1CC1, PRKDC, DAB1, IL2, SP3, CHEK1, MAP2K4, YBX1, IRS1, EGFR, AR, RPS6KB1, HDAC1, APLP2, AURKA, PTPN11, TSG101, PDGFRB, ITGA6, YWHAZ, BTK, AKT1, PPP2CA, SMO, MDM2, RAC1, VEGFA, WT1, IL2RB, EGF, CDC42, RELN, TP53, PTEN, JAK3, HSP90AB1, CDKN1A, MDM4, PIK3R1, BRIP1, IL2RA, PIK3CG, HSP90AA1

Column: srep10204-s2.xls-IndividualClassifier_BRCA-Unnamed_7
Caption: Supplementary Information
Genes (19): BRCA1, PLCE1, PTEN, RELN, TLN1, FOXA1, MEF2A, MAP3K1, PIK3R1, NCOR2, TP53, NCOR1, RUNX1, PIK3CA, AKT1, ERBB2, ARID1A, RB1, MAP2K4

Column: srep10204-s2.xls-IndividualClassifier_BRCA-Unnamed_8
Caption: Supplementary Information
Genes (68): KRTAP10-7, NINL, GOLGA6L2, BRCA2, PIK3CA, LAMB4, PCNX2, COL6A6, MED12, OTOF, TP53, USP36, TSC22D1, GATA3, GRIN2A, MYO7A, PAPPA, ATM, CTCF, DNAH12, CADPS, PKHD1L1, ANKRD36C, SACS, FLNB, MADD, COL14A1, BCORL1, TBL1XR1, HLA-DRB1, ITPKB, SDK2, SCN8A, FAT4, FOXA1, PCSK5, MAP2K4, FAT1, AOAH, CECR2, AQP7, CNTLN, ALMS1, COL6A5, ZFHX3, ITPR1, NBEAL1, HUWE1, MEF2A, NID1, AKT1, CDH1, SHROOM4, MYH7, KIF26B, MAP3K1, MGAM, ADGRV1, ARID1A, HNF1A, CUL7, VPS13C, PLCE1, DMXL1, UNC13C, KDM6A, RPGR, RP1L1

Column: srep10204-s2.xls-IndividualClassifier_BRCA-Unnamed_9
Caption: Supplementary Information
Genes (81): MDM4, RASA1, S100A4, MAPK3, MAP2K4, NFKBIA, PAK1, BRAF, TP53BP1, YBX1, CDKN2A, PIAS4, PTK2, BCL2, BRIP1, KMT2A, RB1CC1, THRB, PIK3CA, KAT2B, MAP2K1, DMAP1, TP53INP1, SRC, PML, TSC2, HGS, RB1, MAPK9, SLC67A1, FOXO3, IKBKB, GSK3B, RPS6KB1, VPS28, VRK1, HSP90AB1, VEGFA, CHEK1, RALGDS, TP53, PIK3R1, AKT2, SOS1, WWOX, DAXX, ING5, CDK5, BRCA2, MAPK1, CDKN1B, TSG101, MTOR, ARAF, BAK1, NR3C1, BRCA1, MAP2K2, TCL1A, PDGFRB, MSH2, MAP3K8, ABL1, CHUK, HSPB1, MDM2, EP300, PPM1D, VPS36, PTTG1, AKT1, S100B, MAPK11, JAK2, AATF, BCL2L11, KRAS, RAF1, PTGS2, NF2, IRS1
